Paper: PMC7728746
Gene lists read by software from the paper's tables and supplementary files (Rummagene). Names were converted to human gene symbols, whatever the organism studied; row order is not kept.

Column: 41598_2020_Article_78863.nxml--Human_gene_symbol
Caption: to that of Day 0 (i.e., no change compared to non-reprogrammed cells), dark blue, (**2**)  Selected genes that do not change their expression more than three-fold during the iPS reprogrammingTUBBRPS3RPS18RPLP1RPL13AMDH1GOT1SRP72SNRPBRNF7NUBP1DEF8
Genes (12): TUBB NUBP1 RPL13A GOT1 SRP72 RPS3 RPLP1 SNRPB DEF8 RPS18 RNF7 MDH1
